Paper: PMC13604154
Gene lists read by software from the paper's tables and supplementary files (Rummagene). Names were converted to human gene symbols, whatever the organism studied; row order is not kept.

Column: v1.xml-Table_A1-Fn; v1.xml-Table_A3-Fn; v1.xml-Table_A5-Fn
Genes (8): ATP5PF F10 F2 F3 F5 F7 F8 F9
